Paper: PMC6205793
Gene lists read by software from the paper's tables and supplementary files (Rummagene). Names were converted to human gene symbols, whatever the organism studied; row order is not kept.

Column: 13072_2018_234_MOESM1_ESM.xlsx-Table_S4-Unnamed_3
Caption: Hospital. A subset of these samples has been previously described in Wilson et al. [**1**]  Additional file 1. Table S1: is a table listing the demographic, clinical and technical variables for the individual tissue samples in the discovery cohort. Table S2: is a table listing the demographic and clinical variables for the independent set of chorionic villus samples in the validation cohort. Table S3: is a table listing the probe filtering characteristics for chorionic villi, amnion, and chorion. Table S4: is a table listing probes/CpG sites investigated for the biologically relevant candidate CpG site analysis. Table S5: is a table listing the probe filtering characteristics for the matched tissue dataset. Table S6: is a table listing probes/CpG sites identified as differentially methylated in the discovery cohort (chorionic villi), along with their relevant gene information
Genes (12): IL6 TLR1 TLR9 MMP16 TLR2 TLR5 MBL2 IL1B CXCL8 TNF IL10 IRAK2

Column: 13072_2018_234_MOESM1_ESM.xlsx-Table_S6-Unnamed_3
Genes (35): AMZ1 KCNJ15 TNS3 NR2F2 RIC3 SKI FAM171A1 ANK2 ZBTB20 TMEM18 KIAA2013 LRP1B VMP1 DLGAP2 SUN2 SORCS3 GPR39 RAB27A SNED1 IRX2 DNAH8 ANGPT2 RIMS1 IRX1 POLR2E TSHZ3 HSD11B2 ST7 RAB11B KCNK1 LTV1 CXCL14 GBX2 HLA-E ZNF727
